Paper: PMC8371961
Gene lists read by software from the paper's tables and supplementary files (Rummagene). Names were converted to human gene symbols, whatever the organism studied; row order is not kept.

Column: ol-22-04-12985.nxml--Gene
Caption: GAPDH and calculated using the 2−∆∆Cq method (21). The primer sequences were presented in **Table I**  Primer sequencesYAP1TEAD1PTGS2LOXBDNFCTGFCYR61DYN3GAPDH
Genes (8): CCN1, YAP1, TEAD1, BDNF, PTGS2, LOX, GAPDH, CCN2
